Paper: PMC10115815
Source: Rummagene, which extracts columns of genes from supplementary tables. Genes are given as human symbols even where the study used another organism, and not in the table's order.

Column: 41467_2023_37691_MOESM3_ESM.xlsx-Sup_Data_7-Supplementary_Data_7_Significant_colocalization_results
Caption: The eQTL analysis consisted of 332 NEPTUNE**1**  Supplementary Data 1-12
Genes (390): A4GALT, ABLIM3, ABO, ACTR5, ADAMTS9, ADGRV1, AFF4, ALKAL2, AMBP, AMFR, ANGPTL3, ANKDD1B, ANKRD9, ANO7, APEH, APLP1, AQP4, ARF4, ARID4B, ARL16, ARL6IP5, ARMC9, ARRDC3, ASF1A, ASPH, ATP12A, ATP1B1, ATP1B3, ATP5IF1, B3GALNT1, B4GALT1, B9D2, BAIAP2L1, BANP, BCAR3, BCL2L14, BIN1, BLTP3A, BTN3A2, C16orf46, C3orf38, C5orf63, C8orf58, CALM1, CALR, CAMTA2, CASP9, CCAR2, CCDC137, CCDC186, CCDC32, CCDC57, CCDC92, CCDC9B, CCNE2, CD2BP2, CD68, CDO1, CEP104, CFAP299, CFAP70, CHAD, CHMP4C, CHP2, CHPT1, CHRNB1, CHRNB4, CHST13, CIMIP6, CISD2, CKAP2L, CKMT1A, CLCN6, CLDN23, CNKSR3, CNOT1, COA6, COP1, COPS7A, COQ3, CORO2A, CPXM1, CREB1, CRYBB2, CTNNAL1, CTSC, CYB5A, CYTIP, DAB2, DACH1, DGAT2, DHFR, DHRS11, DHRS7, DHX58, DLK1, DMTN, DNAAF3, DNAJB4, DNAJC12, DNAJC8, DPAGT1, DPEP1, DPM2, DPP3, DPP4, DPP8, EEF1AKMT2, EEIG1, EIF3C, EIF3CL, ELF3, ELP3, EMG1, ENTPD6, EPB41L3, ERAP2, EXOG, FABP3, FADS1, FAM114A2, FAM162A, FAR2, FBXL17, FBXL20, FBXW8, FGF5, FKBP1A, FLRT3, FMN1, FOXO3, FRK, FUBP1, FUT2, GAB2, GART, GCNT2, GGNBP2, GGPS1, GLUD1, GNB2, GRB10, GRB14, GSTA1, GSTA2, GSTA3, GSTA5, GUSB, HAX1, HDAC3, HDGFL2, HEG1, HEXIM1, HEXIM2, HIKESHI, HINFP, HLF, HNRNPH1, HSPA4, HTR2B, IDUA, IFITM3, IFT56, IFT88, IL36RN, INPP5B, IQCN, IRF2BPL, ITM2B, KCNJ13, KIF26B, KIF6, KLHDC7A, KLHL24, KNG1, KY, LAMA5, LAPTM4A, LAPTM4B, LARP4B, LDB2, LEAP2, LINGO4, LMO3, LNPEP, LONP1, LRRFIP1, LSM1, LYNX1, LYNX1-SLURP2, LYZ, M6PR, MANEA, MATN3, MED19, MED4, METTL21A, METTL26, MGMT, MGP, MIER1, MIX23, MLLT3, MPZL2, MRM1, MUC1, MUC13, MUSTN1, MYBPHL, MYCBPAP, MYL3, NCOA7, NDRG1, NDRG4, NDUFB2, NECAB3, NFU1, NGEF, NIPSNAP2, NMD3, NMT2, NPIPB13, NUDC, NUP58, OAF, OMA1, OVOL1, PABIR1, PCNX4, PDCD6IP, PDZK1, PELP1, PHGDH, PIAS4, PIP5K1B, PIP5KL1, PJA2, PLAAT3, PLXNB1, PNISR, PNMT, PNP, POC5, POGLUT1, POLR2J, PPDPF, PPM1B, PPM1E, PPP1R21, PPP2R5A, PRDM14, PRDX1, PRIM1, PRKAR1B, PRKCI, PRKCZ, PRMT6, PSD4, PSMC3, PSRC1, PTH1R, PXMP4, RAB19, RAB40C, RAI1, RAMP3, RAPGEF3, RAPSN, RASD1, RASIP1, RGS19, RHOC, RIGI, RMDN1, RMI1, RNF152, RO60, ROCK2, RORA, RPS25, RRAGD, RXRG, SBNO1, SCML4, SDC1, SDC4, SEC11A, SEMA4B, SERPINC1, SF3A2, SHLD2, SHROOM3, SLC12A8, SLC15A2, SLC24A3, SLC25A18, SLC25A19, SLC25A29, SLC28A2, SLC48A1, SLC5A11, SLC60A1, SLC6A13, SLC6A19, SLC9A4, SLK, SMC2, SMCR8, SMIM19, SMO, SNORC, SNRPC, SNX30, SPRYD4, SPSB2, SPTLC3, SSNA1, STN1, STON2, SUCLA2, SYPL2, TACC3, TBX6, TCEA3, TESK2, TFAM, TFDP2, TGFB1, THBS1, THBS3, TIGAR, TM2D2, TMA7, TMED4, TMEM125, TMEM127, TMEM171, TMEM176B, TMEM184C, TNFAIP6, TNIP2, TNPO3, TP53BP1, TP53BP2, TRABD2B, TREX1, TRIM24, TRIM34, TRIM6, TRIM6-TRIM34, TRIP10, TRMT61A, TSC22D4, TSPAN33, TTC7A, TTR, TTYH3, TUB, TUBGCP4, TUFM, UBAP2L, UBASH3B, UBE2D3, UBE2F, UBE2H, UBE2K, UBE2R2, UCHL5, UMOD, UPF3A, USP1, USP10, USP12, USP20, USP45, VASN, VIL1, WBP4, WDFY1, WDR43, WIPI1, XPC, YEATS4, YIPF5, ZCRB1, ZFP36L1, ZNF468, ZNF503, ZNF821, ZNG1A

Column: 41467_2023_37691_MOESM3_ESM.xlsx-Sup_Data_7-Unnamed_1
Caption: The eQTL analysis consisted of 332 NEPTUNE**1**  Supplementary Data 1-12
Genes (392): A4GALT, ABLIM3, ABO, ACTR5, ADAMTS9, ADGRV1, AFF4, ALKAL2, AMBP, AMFR, ANGPTL3, ANKDD1B, ANKRD9, ANO7, APEH, APLP1, AQP4, ARF4, ARID4B, ARL16, ARL6IP5, ARMC9, ARRDC3, ASF1A, ASPH, ATP12A, ATP1B1, ATP1B3, ATP5IF1, B3GALNT1, B4GALT1, B9D2, BAIAP2L1, BANP, BCAR3, BCL2L14, BIN1, BLTP3A, BTN3A2, C16orf46, C3orf38, C5orf63, C8orf58, CALM1, CALR, CAMTA2, CASP9, CCAR2, CCDC137, CCDC186, CCDC32, CCDC57, CCDC92, CCDC9B, CCNE2, CD2BP2, CD68, CDO1, CEP104, CFAP299, CFAP70, CHAD, CHMP4C, CHP2, CHPT1, CHRNB1, CHRNB4, CHST13, CIMIP6, CISD2, CKAP2L, CKMT1A, CLCN6, CLDN23, CNKSR3, CNOT1, COA6, COP1, COPS7A, COQ3, CORO2A, CPXM1, CREB1, CRYBB2, CTNNAL1, CTSC, CYB5A, CYTIP, DAB2, DACH1, DGAT2, DHFR, DHRS11, DHRS7, DHX58, DLK1, DMTN, DNAAF3, DNAJB4, DNAJC12, DNAJC8, DPAGT1, DPEP1, DPM2, DPP3, DPP4, DPP8, EEF1AKMT2, EEIG1, EIF3C, EIF3CL, ELF3, ELP3, EMG1, ENTPD6, EPB41L3, ERAP2, ERICH2, EXOG, FABP3, FADS1, FAM114A2, FAM162A, FAR2, FBXL17, FBXL20, FBXW8, FGF5, FKBP1A, FLRT3, FMN1, FOXO3, FRK, FUBP1, FUT2, GAB2, GART, GCNT2, GGNBP2, GGPS1, GLUD1, GNB2, GRB10, GRB14, GSTA1, GSTA2, GSTA3, GSTA5, GUSB, HAX1, HDAC3, HDGFL2, HEG1, HEXIM1, HEXIM2, HIKESHI, HINFP, HLF, HNRNPH1, HSPA4, HTR2B, IDUA, IFITM3, IFT56, IFT88, IL36RN, INPP5B, IQCN, IRF2BPL, ITM2B, KCNJ13, KIF26B, KIF6, KLHDC7A, KLHL24, KNG1, KY, LAMA5, LAPTM4A, LAPTM4B, LARP4B, LDB2, LEAP2, LINGO4, LMO3, LNPEP, LONP1, LRRFIP1, LSM1, LYNX1, LYNX1-SLURP2, LYZ, M6PR, MANEA, MATN3, MED19, MED4, METTL21A, METTL26, MGMT, MGP, MIER1, MIX23, MLLT3, MPZL2, MRM1, MUC1, MUC13, MUSTN1, MYBPHL, MYCBPAP, MYL3, NCOA7, NDRG1, NDRG4, NDUFB2, NECAB3, NFU1, NGEF, NIPSNAP2, NMD3, NMT2, NPIPB13, NUDC, NUP58, OAF, OMA1, OVOL1, PABIR1, PALM2AKAP2, PCNX4, PDCD6IP, PDZK1, PELP1, PHGDH, PIAS4, PIP5K1B, PIP5KL1, PJA2, PLAAT3, PLXNB1, PNISR, PNMT, PNP, POC5, POGLUT1, POLR2J, PPDPF, PPM1B, PPM1E, PPP1R21, PPP2R5A, PRDM14, PRDX1, PRIM1, PRKAR1B, PRKCI, PRKCZ, PRMT6, PSD4, PSMC3, PSRC1, PTH1R, PXMP4, RAB19, RAB40C, RAI1, RAMP3, RAPGEF3, RAPSN, RASD1, RASIP1, RGS19, RHOC, RIGI, RMDN1, RMI1, RNF152, RO60, ROCK2, RORA, RPS25, RRAGD, RXRG, SBNO1, SCML4, SDC1, SDC4, SEC11A, SEMA4B, SERPINC1, SF3A2, SHLD2, SHROOM3, SLC12A8, SLC15A2, SLC24A3, SLC25A18, SLC25A19, SLC25A29, SLC28A2, SLC48A1, SLC5A11, SLC60A1, SLC6A13, SLC6A19, SLC9A4, SLK, SMC2, SMCR8, SMIM19, SMO, SNORC, SNRPC, SNX30, SPRYD4, SPSB2, SPTLC3, SSNA1, STN1, STON2, SUCLA2, SYPL2, TACC3, TBX6, TCEA3, TESK2, TFAM, TFDP2, TGFB1, THBS1, THBS3, TIGAR, TM2D2, TMA7, TMED4, TMEM125, TMEM127, TMEM171, TMEM176B, TMEM184C, TNFAIP6, TNIP2, TNPO3, TP53BP1, TP53BP2, TRABD2B, TREX1, TRIM24, TRIM34, TRIM6, TRIM6-TRIM34, TRIP10, TRMT61A, TSC22D4, TSPAN33, TTC7A, TTR, TTYH3, TUB, TUBGCP4, TUFM, UBAP2L, UBASH3B, UBE2D3, UBE2F, UBE2H, UBE2K, UBE2R2, UCHL5, UMOD, UPF3A, USP1, USP10, USP12, USP20, USP45, VASN, VIL1, WBP4, WDFY1, WDR43, WIPI1, XPC, YEATS4, YIPF5, ZCRB1, ZFP36L1, ZNF468, ZNF503, ZNF821, ZNG1A

Column: 41467_2023_37691_MOESM3_ESM.xlsx-Sup_Data_9-Supplementary_Data_9_Significant_PTWAS_associations
Caption: The eQTL analysis consisted of 332 NEPTUNE**1**  Supplementary Data 1-12
Genes (1428): A1CF, A4GALT, AAGAB, AAK1, AAMDC, AARSD1, ABCB8, ABCC1, ABCC10, ABCC9, ABCG5, ABHD12, ABHD16A, ABHD6, ABI2, ABLIM3, ABO, ABT1, ACAD10, ACADL, ACADSB, ACBD4, ACOT1, ACOT4, ACOT6, ACP2, ACP3, ACSM1, ACSM3, ACSM5, ACSS2, ACTR5, ACVR2A, ADAMTS9, ADAT1, ADD1, ADGRV1, ADISSP, ADK, ADM, ADRA2C, ADSL, AFF4, AFG2B, AGMAT, AGPAT1, AGPAT3, AGRN, AHNAK, AK1, AK7, AK8, AKAP10, AKR1B1, AKR1B15, ALDH16A1, ALDH1L1, ALDH2, ALKAL2, AMBP, AMFR, AMIGO1, AMMECR1L, AMN, AMPD3, AMZ1, ANGPTL3, ANKRD36C, ANKRD9, ANO2, ANO9, AP1G1, AP2A2, AP3B2, AP3D1, AP5B1, APEH, APH1B, APLP1, APOBEC3A, APOBEC3B, APRT, AQP4, ARF3, ARF4, ARFRP1, ARG2, ARHGAP1, ARHGAP29, ARHGEF19, ARHGEF26, ARHGEF3, ARL14EP, ARL16, ARL6IP5, ARMC10, ARMC2, ARMC9, ARNT2, ARPC5L, ARSA, ARSB, ASAH2, ASAH2B, ASAP3, ASCC2, ASCC3, ASF1A, ASIC1, ASPH, ATF1, ATG16L1, ATOH7, ATP12A, ATP1B3, ATP23, ATP5F1D, ATP5IF1, ATP5MC2, ATP5MK, ATP5PO, ATP6V0D2, ATP6V1F, ATPAF2, ATRAID, AUH, AURKC, AVL9, B3GALNT1, B3GALT4, B3GNT2, B3GNT8, B4GALT1, B4GALT7, BACC1, BAG5, BAIAP2L2, BAK1, BAMBI, BANP, BBOX1, BBS1, BCAR3, BCL2L12, BCL2L14, BCL7A, BCS1L, BEGAIN, BHMT, BIK, BLK, BOK, BOLA3, BPGM, BRD3, BRD3OS, BRD9, BRI3, BTC, BTN2A2, BTN3A1, BTN3A2, BTN3A3, C11orf68, C12orf57, C16orf46, C1GALT1, C1orf174, C1orf210, C20orf96, C2orf42, C2orf68, C4A, C5orf63, C6orf89, C7, C8orf58, C9, C9orf43, CA3, CACNA2D1, CACNB4, CAD, CALHM2, CALM1, CALR, CAMTA2, CAND2, CAPG, CAPN12, CAPZA1, CARNMT1, CARS1, CASP9, CBL, CBLN3, CBR1, CBX6, CBY1, CCAR2, CCDC12, CCDC125, CCDC158, CCDC17, CCDC200, CCDC57, CCDC77, CCHCR1, CCNE2, CCNL1, CCS, CCZ1, CCZ1B, CD14, CD2BP2, CD34, CD40, CDC27, CDC42SE2, CDH24, CDH3, CDIP1, CDK10, CDK11A, CDK18, CDK5RAP3, CDON, CDYL2, CEACAM1, CENPE, CENPP, CENPW, CEP104, CEP89, CETP, CFAP299, CFAP68, CFAP70, CFL1, CFL2, CHAC1, CHAD, CHCHD2, CHDH, CHMP1A, CHMP4C, CHP1, CHP2, CHPF, CHRNB4, CHRNE, CHST13, CIB1, CIMIP6, CISD1, CISD2, CKAP2L, CKB, CKMT1A, CLCNKB, CLDN23, CLDN7, CLOCK, CLTB, CMC2, CNKSR3, CNOT1, CNOT9, CNPY2, CNPY3, COA5, COA6, COA8, COBLL1, COL4A1, COMMD4, COMP, COP1, CORO1C, CORO2A, COX14, COX15, COX6B1, CPEB1, CPLANE2, CPNE1, CPT1C, CPXM1, CR1, CRCP, CREB1, CRISPLD2, CSE1L, CSNK2B, CSRNP1, CSRP2, CTSB, CTSK, CUL3, CWF19L1, CWH43, CXADR, CXXC1, CYB561D1, CYB5A, CYB5R3, CYFIP2, CYP17A1, DAB2, DACH1, DAGLB, DARS1, DAZAP1, DBF4B, DDAH2, DDB2, DDR1, DDX1, DDX39B, DDX43, DDX56, DDX59, DECR2, DEPTOR, DGAT2, DGCR2, DGKQ, DGUOK, DHPS, DHRS11, DHRS7, DHX36, DHX58, DIP2B, DIPK1A, DMGDH, DNAJB11, DNAJB4, DNAJC17, DNAJC24, DNAJC28, DNAJC8, DNMBP, DNPH1, DNTTIP2, DOK7, DPEP1, DPF3, DPM2, DPP3, DPP4, DPP8, DSTYK, DTD2, DUSP11, DYM, DYNLRB1, DZIP1, ECH1, EDEM2, EEF1AKMT2, EEF2, EEFSEC, EEIG1, EFEMP1, EFEMP2, EFNA3, EHD4, EHHADH, EIF1AD, EIF2B2, EIF3C, EIF3CL, EIF3K, EIF6, ELF3, ELL2, ELP3, EMC9, EMG1, EMILIN1, ENO1, ENO3, ENPP4, ENPP5, ENTPD4, ENTPD6, ENTR1, EOGT, EPB41L2, EPB41L3, ERCC8, ERGIC1, ERI1, ESPNL, ETNPPL, EXOG, EXOSC5, F12, FAAP20, FADS1, FAM114A2, FAM149B1, FAM167A, FAM177A1, FAM193B, FAM216A, FAM234A, FAM47E, FAM53A, FAM53B, FASTKD5, FBXL17, FBXL20, FBXO22, FBXW5, FBXW8, FCGRT, FCRL3, FER1L6, FGF5, FKBP1A, FKBP9, FKRP, FLG, FLNC, FLRT3, FLT3, FMO5, FOXO3, FUBP1, FUCA1, FUT1, FUT2, FUT4, G6PC3, GAB2, GAL3ST1, GALNS, GALT, GANAB, GART, GATM, GCC1, GCDH, GCLM, GCNT2, GDPD3, GFER, GGA3, GGCX, GGNBP2, GGPS1, GGT7, GID4, GIGYF1, GINM1, GIPC1, GIPC2, GJA5, GJA8, GLDN, GLMP, GLUD1, GM2A, GMPPA, GNG5, GNL3, GOLGA8B, GOSR2, GP1BA, GPANK1, GPATCH11, GPD1, GPN1, GPR137B, GPR146, GPR88, GPX1, GRB10, GRB14, GRB7, GRHL1, GRHPR, GRK4, GSAP, GSDMA, GSTA1, GSTA2, GSTA3, GSTA5, GSTM3, GSTM4, GTF2E2, GTPBP10, GTSF1, GUSB, GYS2, H1-2, H1-3, H2AC8, H2AX, H2BC5, H3-3A, H4C12, H4C14, H4C15, H4C3, HACD2, HAO2, HAUS3, HAX1, HBE1, HCAR1, HCRTR2, HDAC3, HDGFL2, HECTD1, HEG1, HERC1, HEXIM2, HINFP, HKDC1, HLA-C, HLA-DQA1, HLA-DQA2, HLA-DQB2, HLA-DRA, HLA-DRB1, HLA-DRB5, HLA-G, HLF, HNRNPA3, HNRNPH1, HOXB2, HOXB6, HOXB7, HOXB8, HPN, HSBP1L1, HSPA4, HSPB7, HSPBP1, HTD2, HTR2B, HYAL3, IDH2, IFI30, IFT56, IGF2, IL17B, IL1RN, IL20RB, IL23A, IL27RA, IL36G, IL36RN, INCA1, INSYN1, INTS4, IP6K2, IQCB1, IQCH, IQCN, IQGAP3, IRAK1BP1, IRF3, IRF5, IST1, ITCH, ITGA3, ITGB5, ITGB8, ITIH2, ITIH4, ITM2B, ITPA, ITPK1, ITPKC, ITPR3, ITSN1, JMJD7, KATNA1, KCNJ1, KCNJ13, KCNK13, KCP, KCTD10, KDM1A, KDM1B, KDM5B, KHNYN, KIAA1191, KIF17, KIF1C, KIF26B, KIFC2, KLHDC7A, KLHL18, KLHL24, KLHL27, KLHL8, KLK1, KNG1, KRT8, KRTCAP3, KY, KYAT1, LACTB, LAMA1, LAMA4, LAMA5, LAMC2, LANCL1, LAPTM4A, LAPTM4B, LARP4B, LARP6, LASP1, LAT, LDAH, LDB2, LEAP2, LGALS7, LGR4, LIMA1, LIME1, LIMS2, LINGO4, LLGL1, LMCD1, LMF2, LOC122513141, LOC124902694, LONP1, LOXL4, LRP11, LRP2, LRRC23, LRRC26, LRRC4, LRRCC1, LRWD1, LTAP1, LTBP3, LY6G5C, LY75, LYNX1, LYNX1-SLURP2, LYPLA2, LYRM7, LYZ, LZTR1, M6PR, MAEL, MAL2, MAMSTR, MAN2B1, MAN2C1, MANBA, MANEA, MAP1LC3A, MAP3K11, MAP3K12, MAP3K13, MAP3K14, MAPKAPK5, MAPRE1, MAST2, MAT1A, MC1R, MCCD1, MCM4, MDC1, MDH1B, MDH2, MECR, MED22, MED4, MEI1, MELTF, MERTK, MESD, METTL21A, MFSD6, MGMT, MGP, MGRN1, MICU1, MIEF2, MIEN1, MIER1, MINDY1, MINK1, MITF, MKRN1, MLH3, MLLT3, MLXIPL, MMACHC, MMP24OS, MOK, MOSPD3, MOV10, MPC2, MPDZ, MPG, MPI, MPRIP, MRM1, MRPL35, MRPL43, MRPL51, MRPL55, MRPS17, MRPS21, MRPS23, MRPS33, MRTFA, MSANTD1, MST1, MTARC2, MTX2, MUC1, MUC13, MUS81, MUSTN1, MUTYH, MVB12A, MVD, MYBPHL, MYH7B, MYL3, MYO1E, MYOCOS, MYOZ1, MZF1, NAA25, NAA38, NAB1, NAGA, NAP1L4, NAPRT, NARS2, NAT8, NBR1, NCOA7, NCR3, NDNF, NDRG1, NDUFAF1, NDUFAF2, NDUFB2, NDUFS3, NDUFV2, NECAB3, NEFH, NEIL1, NEK4, NELFB, NEU1, NFE2L2, NFE2L3, NFKB1, NFS1, NGRN, NIPSNAP2, NIT2, NKAPD1, NLRX1, NMB, NME6, NMT2, NOA1, NOL4L, NOP14, NOP16, NOP58, NOSIP, NOVA1, NOX4, NPHS1, NPIPB12, NPIPB13, NPIPB6, NRBP1, NRG4, NSFL1C, NSMCE4A, NT5C2, NT5C3A, NT5DC2, NTHL1, NUCB2, NUCKS1, NUDT13, NUDT14, NUDT6, NUP43, NUP88, NUPR2, NXPH4, OAF, OAS1, OBSL1, OCEL1, OCLN, OGDHL, OLA1, OLFM3, OR2I1, OR51B5, ORAI2, ORMDL3, OSBPL11, OVOL1, P4HA1, P4HA2, PABIR1, PABPC4, PACSIN3, PALM3, PAN3, PANK1, PAPLN, PAPSS1, PARG, PARP3, PBLD, PCK1, PCMT1, PCMTD2, PCNX4, PCSK6, PCYOX1, PDCD5, PDHB, PDIA6, PDLIM1, PDLIM4, PDLIM7, PDXDC1, PDZD7, PDZK1, PEBP4, PGAP3, PGPEP1, PGRMC2, PHETA2, PHLDB1, PHTF2, PIGN, PIGU, PIGV, PIK3R2, PILRB, PIM3, PIP5K1B, PIP5KL1, PITPNB, PKN2, PKN3, PLA2G4A, PLAU, PLCL1, PLEC, PLEKHH1, PLG, PLK2, PLXNB1, PM20D1, PMF1, PMM1, PNKD, PNLDC1, PNMT, PNPT1, POGLUT1, POLG2, POLR1D, POLR2D, POLR2J, POLR2J2, POLR2J3, POLR2M, POM121C, POMT2, PON2, PON3, POU2AF1, POU2AF3, POU5F1, PPCDC, PPDPF, PPFIA2, PPIL4, PPM1B, PPM1E, PPM1F, PPM1G, PPP1R15B, PPP1R1C, PPP1R3C, PPP2R3A, PPP2R5A, PPT2, PRAG1, PRDM14, PRDX1, PREPL, PRH1, PRKCI, PRKCZ, PRKD2, PRMT6, PRORP, PRSS3, PRXL2A, PSD4, PSEN2, PSENEN, PSMA5, PSMC1, PSMC3, PSMD3, PSMD5, PSMD6, PSORS1C1, PSPH, PSRC1, PTGDS, PTH1R, PTPMT1, PTPN12, PXK, RAB2A, RAB3A, RAB40C, RAB7A, RAD51C, RAD54L2, RAET1E, RAET1G, RAI1, RALB, RAMP3, RAPGEF3, RASD1, RASGRP2, RASIP1, RASSF10, RBBP5, RBL2, RBM8A, RBP2, RDX, RECQL, RECQL4, REEP2, REEP3, RER1, RERE, RFT1, RFWD3, RGS14, RGS17, RGS19, RGS3, RGS9BP, RHOC, RHOF, RMDN1, RNASEH2C, RNASEK, RNF10, RNF152, RNF166, RNF167, RNF181, RNF19A, RNF2, RNF212, RNF5, ROCK2, RPE, RPL13, RPL14, RPL27, RPL3, RPP14, RPP21, RPP25, RPP25L, RPRD2, RPS10, RPS11, RPS18, RPS2, RPS26, RPS27, RRAGD, RSPH9, RUFY2, RUNX1, RUNX2, RXRG, S1PR1, SACK1H, SAT2, SAV1, SCAF1, SCFD2, SCLY, SCMH1, SCML4, SCN11A, SDCBP2, SDHAF4, SDHD, SEC11A, SEC14L2, SEC14L6, SEMA4B, SEMA4D, SEMA5A, SENP2, SENP7, SERAC1, SERPINA1, SERPINF2, SETD4, SF3A2, SF3B3, SFI1, SFMBT1, SFT2D1, SFT2D2, SGF29, SGMS1, SH2B2, SH3YL1, SHBG, SHC2, SHISA4, SHKBP1, SHLD2, SHROOM3, SIMC1, SKA2, SKAP1, SLAIN2, SLC12A8, SLC14A2, SLC15A2, SLC16A14, SLC17A2, SLC22A11, SLC22A2, SLC22A4, SLC22A5, SLC22A9, SLC24A3, SLC25A10, SLC25A16, SLC25A18, SLC26A6, SLC27A3, SLC28A2, SLC2A10, SLC2A12, SLC2A2, SLC2A4RG, SLC2A9, SLC34A1, SLC35A1, SLC35G2, SLC36A2, SLC38A1, SLC38A11, SLC39A10, SLC39A11, SLC39A13, SLC39A6, SLC44A2, SLC44A4, SLC47A1, SLC48A1, SLC4A2, SLC50A1, SLC52A1, SLC52A3, SLC5A11, SLC5A6, SLC60A1, SLC6A12, SLC6A13, SLC6A19, SLC7A9, SLC9A1, SLK, SMARCD1, SMDT1, SMG5, SMIM12, SMIM17, SMIM18, SMIM24, SMKR1, SMLR1, SMO, SNAP29, SNORC, SNRNP25, SNRNP70, SNRPG, SNU13, SNUPN, SNX10, SNX21, SNX30, SNX32, SNX4, SNX8, SORD, SORT1, SOWAHA, SP1, SP110, SPAG4, SPAG7, SPATA7, SPCS2, SPDYE3, SPEG, SPIRE2, SPOUT1, SPPL2A, SPRYD4, SPSB2, SPX, SRA1, SRARP, SREBF2, SRR, SSNA1, ST13, ST3GAL4, ST3GAL5, ST7L, STAMBP, STAP2, STARD10, STARD7, STBD1, STEAP1, STEAP2, STIMATE, STK17A, STK36, STN1, STON2, STRA6, STRN3, STX2, SULT1A1, SULT1A2, SULT1A4, SUMF2, SUOX, SURF6, SUSD6, SV2A, SWT1, SYCE1, SYNE1, SYNGR3, SYNJ2, SYNPO2, SYPL2, TACC3, TACR2, TAF11, TAF1C, TAF4, TAPBP, TARS2, TBC1D10B, TBL3, TBX6, TCEA2, TCEA3, TCN2, TDRD5, TECPR1, TESC, TESK2, TESPA1, TEX30, TEX55, TFDP2, TFPI2, TGFB1, TGM2, THAP4, THBS3, THEMIS2, THOC7, THOP1, THSD4, THUMPD1, THY1, TIE1, TIGAR, TIPE3, TIPRL, TIRAP, TJP3, TLE5, TLK1, TMA7, TMC1, TMED8, TMEM106B, TMEM116, TMEM120A, TMEM125, TMEM127, TMEM163, TMEM171, TMEM174, TMEM176B, TMEM183A, TMEM184C, TMEM185B, TMEM25, TMEM256, TMEM259, TMEM40, TMEM43, TMEM51, TMEM52, TMEM60, TMEM82, TMEM91, TNFAIP6, TNFAIP8, TNIK, TNPO3, TNRC6B, TNS3, TOMM20, TOMM22, TOMM40, TOMM70, TONSL, TOP3A, TOP6BL, TOR1AIP2, TOR1B, TOR4A, TP53BP1, TP53BP2, TP53INP1, TPCN2, TPI1, TPK1, TPM1, TPPP, TPRKB, TRABD2B, TRAFD1, TRAPPC13, TRAPPC4, TREX1, TRIM17, TRIM26, TRIM31, TRIM34, TRIM40, TRIM46, TRIM47, TRIM6, TRIM6-TRIM34, TRIM66, TRIM7, TRIM8, TRIP13, TRMT61A, TRPC4AP, TRPM4, TRUB1, TSC1, TSC22D4, TSKU, TSLIG1, TSLP, TSPAN10, TSPAN14, TSPAN15, TSPAN33, TSPAN9, TSPYL5, TSTD3P, TTBK1, TTC33, TTLL12, TTLL13, TTR, TTYH3, TUB, TUBGCP4, TUFM, TXN, TXNL4A, TXNL4B, U2AF1L4, UBA7, UBAP2, UBAP2L, UBASH3B, UBD, UBE2B, UBE2D3, UBE2F, UBE2H, UBE2K, UBE2Q2, UBE2R2, UBQLNL, UCHL5, UFSP1, UGT8, ULK3, UMOD, UMPS, UNC50, UNK, UPB1, UQCC1, UQCC2, UQCRQ, USP1, USP10, USP12, USP35, USP36, USP39, USP40, UVRAG, UVSSA, VAMP5, VAMP8, VARS2, VCAM1, VCPKMT, VEPH1, VIL1, VIM, VPS11, VPS29, VPS9D1, VSIG2, VSTM1, WARS1, WASHC2A, WDR18, WDR19, WDR33, WDR4, WDR72, WDR73, WDR81, WDR83OS, WDR86, WHAMM, WIPI1, WNT3, WNT9B, XKR6, XKR8, XPC, XPO7, XRRA1, XYLB, YEATS2, YIF1A, YIPF5, YWHAB, ZBTB42, ZBTB46, ZC3HAV1, ZDHHC24, ZDHHC5, ZFAND2A, ZFP36L1, ZFP90, ZFTRAF1, ZFYVE19, ZGPAT, ZNF100, ZNF107, ZNF148, ZNF165, ZNF19, ZNF208, ZNF260, ZNF277, ZNF320, ZNF383, ZNF391, ZNF396, ZNF462, ZNF468, ZNF503, ZNF568, ZNF585A, ZNF607, ZNF713, ZNF736, ZNF737, ZNF749, ZNF771, ZNF829, ZNF852, ZNF888, ZNHIT3, ZSCAN16, ZSCAN29

Column: 41467_2023_37691_MOESM3_ESM.xlsx-Sup_Data_9-Unnamed_1
Caption: The eQTL analysis consisted of 332 NEPTUNE**1**  Supplementary Data 1-12
Genes (1426): A1CF, A4GALT, AAGAB, AAK1, AAMDC, AARSD1, ABCB8, ABCC1, ABCC10, ABCC9, ABCG5, ABHD12, ABHD16A, ABHD6, ABI2, ABLIM3, ABO, ABT1, ACAD10, ACADL, ACADSB, ACBD4, ACOT1, ACOT4, ACOT6, ACP2, ACP3, ACSM1, ACSM3, ACSM5, ACSS2, ACTR5, ACVR2A, ADAMTS9, ADAT1, ADD1, ADGRV1, ADISSP, ADK, ADM, ADRA2C, ADSL, AFF4, AFG2B, AGMAT, AGPAT1, AGPAT3, AGRN, AHNAK, AK1, AK7, AK8, AKAP10, AKR1B1, AKR1B15, ALDH16A1, ALDH1L1, ALDH2, ALKAL2, AMBP, AMFR, AMIGO1, AMMECR1L, AMN, AMPD3, AMZ1, ANGPTL3, ANKRD36C, ANKRD9, ANO2, ANO9, AP1G1, AP2A2, AP3B2, AP3D1, AP5B1, APEH, APH1B, APLP1, APOBEC3A, APOBEC3B, APRT, AQP4, ARF3, ARF4, ARFRP1, ARG2, ARHGAP1, ARHGAP29, ARHGEF19, ARHGEF26, ARHGEF3, ARL14EP, ARL16, ARL6IP5, ARMC10, ARMC2, ARMC9, ARNT2, ARPC5L, ARSA, ARSB, ASAH2, ASAH2B, ASAP3, ASCC2, ASCC3, ASF1A, ASIC1, ASPH, ATF1, ATG16L1, ATOH7, ATP12A, ATP1B3, ATP23, ATP5F1D, ATP5IF1, ATP5MC2, ATP5MK, ATP5PO, ATP6V0D2, ATP6V1F, ATPAF2, ATRAID, AUH, AURKC, AVL9, B3GALNT1, B3GALT4, B3GNT2, B3GNT8, B4GALT1, B4GALT7, BACC1, BAG5, BAIAP2L2, BAK1, BAMBI, BANP, BBOX1, BBS1, BCAR3, BCL2L12, BCL2L14, BCL7A, BCS1L, BEGAIN, BHMT, BIK, BLK, BOK, BOLA2-SMG1P6, BOLA3, BPGM, BRD3, BRD3OS, BRD9, BRI3, BTC, BTN2A2, BTN3A1, BTN3A2, BTN3A3, C11orf68, C12orf57, C16orf46, C1GALT1, C1orf174, C1orf210, C20orf96, C2orf42, C2orf68, C4A, C5orf63, C6orf89, C7, C8orf58, C9, C9orf43, CA3, CACNA2D1, CACNB4, CAD, CALHM2, CALM1, CALR, CAMTA2, CAND2, CAPG, CAPN12, CAPZA1, CARNMT1, CARS1, CASP9, CBL, CBLN3, CBR1, CBX6, CBY1, CCAR2, CCDC12, CCDC125, CCDC158, CCDC17, CCDC200, CCDC57, CCDC77, CCHCR1, CCNE2, CCNL1, CCS, CCZ1, CCZ1B, CD14, CD2BP2, CD34, CD40, CDC27, CDC42SE2, CDH24, CDH3, CDIP1, CDK10, CDK11A, CDK18, CDK5RAP3, CDON, CDYL2, CEACAM1, CENPE, CENPP, CENPW, CEP104, CEP89, CETP, CFAP299, CFAP68, CFAP70, CFL1, CFL2, CHAC1, CHAD, CHCHD2, CHDH, CHMP1A, CHMP4C, CHP1, CHP2, CHPF, CHRNB4, CHRNE, CHST13, CIB1, CIMIP6, CISD1, CISD2, CKAP2L, CKB, CKMT1A, CLCNKB, CLDN23, CLDN7, CLOCK, CLTB, CMC2, CNKSR3, CNOT1, CNOT9, CNPY2, CNPY3, COA5, COA6, COA8, COBLL1, COL4A1, COMMD4, COMP, COP1, CORO1C, CORO2A, COX14, COX15, COX6B1, CPEB1, CPLANE2, CPNE1, CPT1C, CPXM1, CR1, CRCP, CREB1, CRISPLD2, CSE1L, CSNK2B, CSRNP1, CSRP2, CTSB, CTSK, CUL3, CWF19L1, CWH43, CXADR, CXXC1, CYB561D1, CYB5A, CYB5R3, CYFIP2, CYP17A1, DAB2, DACH1, DAGLB, DARS1, DAZAP1, DBF4B, DDAH2, DDB2, DDR1, DDX1, DDX39B, DDX43, DDX56, DDX59, DECR2, DEPTOR, DGAT2, DGCR2, DGKQ, DGUOK, DHPS, DHRS11, DHRS7, DHX36, DHX58, DIP2B, DIPK1A, DMGDH, DNAJB11, DNAJB4, DNAJC17, DNAJC24, DNAJC28, DNAJC8, DNMBP, DNPH1, DNTTIP2, DOK7, DPEP1, DPF3, DPM2, DPP3, DPP4, DPP8, DSTYK, DTD2, DUSP11, DYM, DYNLRB1, DZIP1, ECH1, EDEM2, EEF1AKMT2, EEF2, EEFSEC, EEIG1, EFEMP1, EFEMP2, EFNA3, EHD4, EHHADH, EIF1AD, EIF2B2, EIF3C, EIF3CL, EIF3K, EIF6, ELF3, ELL2, ELP3, EMC9, EMG1, EMILIN1, ENO1, ENO3, ENPP4, ENPP5, ENTPD4, ENTPD6, ENTR1, EOGT, EPB41L2, EPB41L3, ERCC8, ERGIC1, ERI1, ESPNL, ETNPPL, EXOG, EXOSC5, F12, FAAP20, FADS1, FAM114A2, FAM149B1, FAM167A, FAM177A1, FAM193B, FAM216A, FAM234A, FAM47E, FAM53A, FAM53B, FASTKD5, FBXL17, FBXL20, FBXO22, FBXW5, FBXW8, FCGRT, FCRL3, FER1L6, FGF5, FKBP1A, FKBP9, FKRP, FLG, FLNC, FLRT3, FLT3, FMO5, FOXO3, FUBP1, FUCA1, FUT1, FUT2, FUT4, G6PC3, GAB2, GAL3ST1, GALNS, GALT, GANAB, GART, GATM, GCC1, GCDH, GCLM, GCNT2, GDPD3, GFER, GGA3, GGCX, GGNBP2, GGPS1, GGT7, GID4, GIGYF1, GINM1, GIPC1, GIPC2, GJA5, GJA8, GLDN, GLMP, GLUD1, GM2A, GMPPA, GNG5, GNL3, GOLGA8B, GOSR2, GP1BA, GPANK1, GPATCH11, GPD1, GPN1, GPR137B, GPR146, GPR88, GPX1, GRB10, GRB14, GRB7, GRHL1, GRHPR, GRK4, GSAP, GSDMA, GSTA1, GSTA2, GSTA3, GSTA5, GSTM3, GSTM4, GTF2E2, GTPBP10, GTSF1, GUSB, GYS2, H1-2, H1-3, H2AC8, H2AX, H2BC5, H3-3A, H4C12, H4C14, H4C15, H4C3, HACD2, HAO2, HAUS3, HAX1, HBE1, HCAR1, HCRTR2, HDAC3, HDGFL2, HECTD1, HEG1, HERC1, HEXIM2, HINFP, HKDC1, HLA-C, HLA-DQA1, HLA-DQB2, HLA-DRA, HLA-DRB1, HLA-DRB5, HLA-G, HLF, HNRNPA3, HNRNPH1, HOXB2, HOXB6, HOXB7, HOXB8, HPN, HSBP1L1, HSPA4, HSPB7, HSPBP1, HTD2, HTR2B, HYAL3, IDH2, IFI30, IFT56, IGF2, IL17B, IL1RN, IL20RB, IL23A, IL27RA, IL36G, IL36RN, INCA1, INSYN1, INTS4, IP6K2, IQCB1, IQCH, IQCN, IQGAP3, IRAK1BP1, IRF3, IRF5, IST1, ITCH, ITGA3, ITGB5, ITGB8, ITIH2, ITIH4, ITM2B, ITPA, ITPK1, ITPKC, ITPR3, ITSN1, JMJD7, KATNA1, KCNJ1, KCNJ13, KCNK13, KCP, KCTD10, KDM1A, KDM1B, KDM5B, KHNYN, KIAA1191, KIF17, KIF1C, KIF26B, KIFC2, KLHDC7A, KLHL18, KLHL24, KLHL27, KLHL8, KLK1, KNG1, KRT8, KRTCAP3, KY, KYAT1, LACTB, LAMA1, LAMA4, LAMA5, LAMC2, LANCL1, LAPTM4A, LAPTM4B, LARP4B, LARP6, LASP1, LAT, LDAH, LDB2, LEAP2, LGALS7, LGR4, LIMA1, LIME1, LIMS2, LINGO4, LLGL1, LMCD1, LMF2, LONP1, LOXL4, LRP11, LRP2, LRRC23, LRRC26, LRRC4, LRRCC1, LRWD1, LTAP1, LTBP3, LY6G5C, LY75, LYNX1, LYNX1-SLURP2, LYPLA2, LYRM7, LYZ, LZTR1, M6PR, MAEL, MAL2, MAMSTR, MAN2B1, MAN2C1, MANBA, MANEA, MAP1LC3A, MAP3K11, MAP3K12, MAP3K13, MAP3K14, MAPKAPK5, MAPRE1, MAST2, MAT1A, MC1R, MCCD1, MCM4, MDC1, MDH1B, MDH2, MECR, MED22, MED4, MEI1, MELTF, MERTK, MESD, METTL21A, MFSD6, MGMT, MGP, MGRN1, MICU1, MIEF2, MIEN1, MIER1, MINDY1, MINK1, MITF, MKRN1, MLH3, MLLT3, MLXIPL, MMACHC, MMP24OS, MOK, MOSPD3, MOV10, MPC2, MPDZ, MPG, MPI, MPRIP, MRM1, MRPL35, MRPL43, MRPL51, MRPL55, MRPS17, MRPS21, MRPS23, MRPS33, MRTFA, MSANTD1, MST1, MTARC2, MTX2, MUC1, MUC13, MUS81, MUSTN1, MUTYH, MVB12A, MVD, MYBPHL, MYH7B, MYL3, MYO1E, MYOCOS, MYOZ1, MZF1, NAA25, NAA38, NAB1, NAGA, NAP1L4, NAPRT, NARS2, NAT8, NBR1, NCOA7, NCR3, NDNF, NDRG1, NDUFAF1, NDUFAF2, NDUFB2, NDUFS3, NDUFV2, NECAB3, NEFH, NEIL1, NEK4, NELFB, NEU1, NFE2L2, NFE2L3, NFKB1, NFS1, NGRN, NIPSNAP2, NIT2, NKAPD1, NLRX1, NMB, NME6, NMT2, NOA1, NOL4L, NOP14, NOP16, NOP58, NOSIP, NOVA1, NOX4, NPHS1, NPIPB12, NPIPB13, NPIPB6, NRBP1, NRG4, NSFL1C, NSMCE4A, NT5C2, NT5C3A, NT5DC2, NTHL1, NUCB2, NUCKS1, NUDT13, NUDT14, NUDT6, NUP43, NUP88, NUPR2, NXPH4, OAF, OAS1, OBSL1, OCEL1, OCLN, OGDHL, OLA1, OLFM3, OR51B5, ORAI2, ORMDL3, OSBPL11, OVOL1, P4HA1, P4HA2, PABIR1, PABPC4, PACSIN3, PALM3, PAN3, PANK1, PAPLN, PAPSS1, PARG, PARP3, PBLD, PCK1, PCMT1, PCMTD2, PCNX4, PCSK6, PCYOX1, PDCD5, PDHB, PDIA6, PDLIM1, PDLIM4, PDLIM7, PDXDC1, PDZD7, PDZK1, PEBP4, PGAP3, PGPEP1, PGRMC2, PHETA2, PHLDB1, PHTF2, PIGN, PIGU, PIGV, PIK3R2, PILRB, PIM3, PIP5K1B, PIP5KL1, PITPNB, PKN2, PKN3, PLA2G4A, PLAU, PLCL1, PLEC, PLEKHH1, PLG, PLK2, PLXNB1, PM20D1, PMF1, PMM1, PNKD, PNLDC1, PNMT, PNPT1, POGLUT1, POLG2, POLR1D, POLR2D, POLR2J, POLR2J2, POLR2J3, POLR2M, POM121C, POMT2, PON2, PON3, POU2AF1, POU2AF3, POU5F1, PPCDC, PPDPF, PPFIA2, PPIL4, PPM1B, PPM1E, PPM1F, PPM1G, PPP1R15B, PPP1R1C, PPP1R3C, PPP2R3A, PPP2R5A, PPT2, PRAG1, PRDM14, PRDX1, PREPL, PRH1, PRKCI, PRKCZ, PRKD2, PRMT6, PRORP, PRSS3, PRXL2A, PSD4, PSEN2, PSENEN, PSMA5, PSMC1, PSMC3, PSMD3, PSMD5, PSMD6, PSORS1C1, PSPH, PSRC1, PTGDS, PTH1R, PTPMT1, PTPN12, PXK, RAB2A, RAB3A, RAB40C, RAB7A, RAD51C, RAD54L2, RAET1E, RAET1G, RAI1, RALB, RAMP3, RAPGEF3, RASD1, RASGRP2, RASIP1, RASSF10, RBBP5, RBL2, RBM8A, RBP2, RDX, RECQL, RECQL4, REEP2, REEP3, RER1, RERE, RFT1, RFWD3, RGS14, RGS17, RGS19, RGS3, RGS9BP, RHOC, RHOF, RMDN1, RNASEH2C, RNASEK, RNF10, RNF152, RNF166, RNF167, RNF181, RNF19A, RNF2, RNF212, RNF5, ROCK2, RPE, RPL13, RPL14, RPL27, RPL3, RPP14, RPP21, RPP25, RPP25L, RPRD2, RPS10, RPS11, RPS18, RPS2, RPS26, RPS27, RRAGD, RSPH9, RUFY2, RUNX1, RUNX2, RXRG, S1PR1, SACK1H, SAT2, SAV1, SCAF1, SCFD2, SCLY, SCMH1, SCML4, SCN11A, SDCBP2, SDHAF4, SDHD, SEC11A, SEC14L2, SEC14L6, SEMA4B, SEMA4D, SEMA5A, SENP2, SENP7, SERAC1, SERPINA1, SERPINF2, SETD4, SF3A2, SF3B3, SFI1, SFMBT1, SFT2D1, SFT2D2, SGF29, SGMS1, SH2B2, SH3YL1, SHBG, SHC2, SHISA4, SHKBP1, SHLD2, SHROOM3, SIMC1, SKA2, SKAP1, SLAIN2, SLC12A8, SLC14A2, SLC15A2, SLC16A14, SLC17A2, SLC22A11, SLC22A2, SLC22A4, SLC22A5, SLC22A9, SLC24A3, SLC25A10, SLC25A16, SLC25A18, SLC26A6, SLC27A3, SLC28A2, SLC2A10, SLC2A12, SLC2A2, SLC2A4RG, SLC2A9, SLC34A1, SLC35A1, SLC35G2, SLC36A2, SLC38A1, SLC38A11, SLC39A10, SLC39A11, SLC39A13, SLC39A6, SLC44A2, SLC44A4, SLC47A1, SLC48A1, SLC4A2, SLC50A1, SLC52A1, SLC52A3, SLC5A11, SLC5A6, SLC60A1, SLC6A12, SLC6A13, SLC6A19, SLC7A9, SLC9A1, SLK, SMARCD1, SMDT1, SMG5, SMIM12, SMIM17, SMIM18, SMIM24, SMKR1, SMLR1, SMO, SNAP29, SNORC, SNRNP25, SNRNP70, SNRPG, SNU13, SNUPN, SNX10, SNX21, SNX30, SNX32, SNX4, SNX8, SOD2, SORD, SORT1, SOWAHA, SP1, SP110, SPAG4, SPAG7, SPATA7, SPCS2, SPDYE3, SPEG, SPIRE2, SPOUT1, SPPL2A, SPRYD4, SPSB2, SPX, SRA1, SRARP, SREBF2, SRR, SSNA1, ST13, ST3GAL4, ST3GAL5, ST7L, STAMBP, STAP2, STARD10, STARD7, STBD1, STEAP1, STEAP2, STIMATE, STK17A, STK36, STN1, STON2, STRA6, STRN3, STX2, SULT1A1, SULT1A2, SULT1A4, SUMF2, SUOX, SURF6, SUSD6, SV2A, SWT1, SYCE1, SYNE1, SYNGR3, SYNJ2, SYNPO2, SYPL2, TACC3, TACR2, TAF11, TAF1C, TAF4, TAPBP, TARS2, TBC1D10B, TBL3, TBX6, TCEA2, TCEA3, TCN2, TDRD5, TECPR1, TESC, TESK2, TESPA1, TEX30, TEX55, TFDP2, TFPI2, TGFB1, TGM2, THAP4, THBS3, THEMIS2, THOC7, THOP1, THSD4, THUMPD1, THY1, TIE1, TIGAR, TIPE3, TIPRL, TIRAP, TJP3, TLE5, TLK1, TMA7, TMC1, TMED8, TMEM106B, TMEM116, TMEM120A, TMEM125, TMEM127, TMEM163, TMEM171, TMEM174, TMEM176B, TMEM183A, TMEM184C, TMEM185B, TMEM25, TMEM256, TMEM259, TMEM40, TMEM43, TMEM51, TMEM52, TMEM60, TMEM82, TMEM91, TNFAIP6, TNFAIP8, TNIK, TNPO3, TNRC6B, TNS3, TOMM20, TOMM22, TOMM40, TOMM70, TONSL, TOP3A, TOP6BL, TOR1AIP2, TOR1B, TOR4A, TP53BP1, TP53BP2, TP53INP1, TPCN2, TPI1, TPK1, TPM1, TPPP, TPRKB, TRABD2B, TRAFD1, TRAPPC13, TRAPPC4, TREX1, TRIM17, TRIM26, TRIM31, TRIM34, TRIM40, TRIM46, TRIM47, TRIM6, TRIM6-TRIM34, TRIM66, TRIM7, TRIM8, TRIP13, TRMT61A, TRPC4AP, TRPM4, TRUB1, TSC1, TSC22D4, TSKU, TSLIG1, TSLP, TSPAN10, TSPAN14, TSPAN15, TSPAN33, TSPAN9, TSPYL5, TSTD3P, TTBK1, TTC33, TTLL12, TTLL13, TTR, TTYH3, TUB, TUBGCP4, TUFM, TXN, TXNL4A, TXNL4B, U2AF1L4, UBA7, UBAP2, UBAP2L, UBASH3B, UBD, UBE2B, UBE2D3, UBE2F, UBE2H, UBE2K, UBE2Q2, UBE2R2, UBQLNL, UCHL5, UFSP1, UGT8, ULK3, UMOD, UMPS, UNC50, UNK, UPB1, UQCC1, UQCC2, UQCRQ, USP1, USP10, USP12, USP35, USP36, USP39, USP40, UVRAG, UVSSA, VAMP5, VAMP8, VARS2, VCAM1, VCPKMT, VEPH1, VIL1, VIM, VPS11, VPS29, VPS9D1, VSIG2, VSTM1, WARS1, WASHC2A, WDR18, WDR19, WDR33, WDR4, WDR72, WDR73, WDR81, WDR83OS, WDR86, WHAMM, WIPI1, WNT3, WNT9B, XKR6, XKR8, XPC, XPO7, XRRA1, XYLB, YEATS2, YIF1A, YIPF5, YWHAB, ZBTB42, ZBTB46, ZC3HAV1, ZDHHC24, ZDHHC5, ZFAND2A, ZFP36L1, ZFP90, ZFTRAF1, ZFYVE19, ZGPAT, ZNF100, ZNF107, ZNF148, ZNF165, ZNF19, ZNF208, ZNF260, ZNF277, ZNF320, ZNF383, ZNF391, ZNF396, ZNF462, ZNF468, ZNF503, ZNF568, ZNF585A, ZNF607, ZNF713, ZNF736, ZNF737, ZNF749, ZNF771, ZNF829, ZNF852, ZNF888, ZNHIT3, ZSCAN16, ZSCAN29

Column: 41467_2023_37691_MOESM3_ESM.xlsx-Sup_Data_10-Supplementary_Data_10_RNAi_in_Drosophila_nephrocytes
Caption: The eQTL analysis consisted of 332 NEPTUNE**1**  Supplementary Data 1-12
Genes (14): CPXM1, FKBP1A, GLUD1, HLF, ITM2B, LARP4B, MYL3, NCOA7, NDRG1, PTH1R, RHOC, TGFB1, XPC, ZFP36L1
